Paper: PMC6482835
Gene lists read by software from the paper's tables and supplementary files (Rummagene). Names were converted to human gene symbols, whatever the organism studied; row order is not kept.

Column: v1.xml-Table_1-Disease_gene
Genes (5): DMPK ATXN3 FMR1 C9orf72 PPP2R2B
